Paper: PMC11890736
Gene lists read by software from the paper's tables and supplementary files (Rummagene). Names were converted to human gene symbols, whatever the organism studied; row order is not kept.

Column: 41398_2025_3300_MOESM7_ESM.xls-minor_SNV-Gene_refGene
Genes (1100): ZNF169, SFI1, DCLRE1A, FAM20C, ERO1B, DZIP1L, OR4C15, IFT38, RAI1, KRTAP5-8, EYS, EPS8L1, BTBD16, LRRC71, ZNF493, TMEM247, DHX37, AK5, TTC8, OR8D1, TOP6BL, MUC5AC, QRICH2, BPTF, NEFH, LRP5, TGM4, STK32C, UNC13B, CDH2, FTHL17, SMARCA2, LTF, PCGF6, PARP4, ASCL1, MAGI1, FBXL20, ROBO3, OTUD7A, ZMIZ2, PDCD1LG2, SERINC2, TRIM66, LCE1D, SUSD2, LCE4A, WWTR1, CDH23, PERCC1, SFRP1, OR51Q1, CARD8, PSG7, SERPINB10, KRT10, XIRP2, EPSTI1, EBLN1, CFAP74, TUBGCP3, NCOA3, KHDC3L, INPP1, DNAAF4, ZNF626, RNF43, CELSR1, TRIM52, MAML3, LURAP1L, PLA2G7, MCF2, KRT2, FUT2, HEG1, KRT6C, OBSCN, SLC2A9, PKNOX2, VSIG10L2, OR4M1, ALPK2, ANKRD65, EDA, TBC1D1, RBMXL3, TTLL11, SLAIN1, RSPH6A, PRR32, SERPINA12, CRLF1, CARD10, MRPL9, HRCT1, ZNF594, PCSK9, TICRR, FMNL1, NXNL2, HMCN2, OR10G8, ZNRF4, KCNN2, MAP3K1, PHF2, CELA1, MPHOSPH10, GNAS, SYNGR1, CHIT1, FFAR2, RUNX2, OR2M7, SYCP2L, OAS2, OR5AU1, FOXE1, COL2A1, CDCP2, TIGD6, PSAPL1, SACK1G, KRTAP9-1, BRWD1, NACA, TMEM37, PCDHB7, DLGAP5, KIF9, SYNC, PHETA1, LRRC49, OR9K2, OPN3, TGOLN2, SLF2, MFSD12, CFAP206, MKI67, ERI2, P2RX5, GIGYF2, STK36, SVOPL, URI1, ARHGAP21, FBXO7, CLEC18A, POU5F1B, OR4P4, EFR3B, ALKBH8, ZNF404, QPCT, MAP2K3, OR10H3, ODF1, GDF7, ASPM, OR7G3, OR5AN1, SPATA31F1, TMIE, PCBP3, FKBP10, OR5AR1, TMEM25, ZBTB10, RIMS2, CPNE7, ZNF799, NINL, SPAG8, PCLO, ZNF408, OR56B1, RAPSN, EME1, KANK3, ZNF384, MCPH1, PDE12, OR11G2, INMT, AGAP1, FGFBP3, SPMAP2, ELOA, DENND4B, DNAI7, OR51I1, DNAH11, PAX4, CPEB2, OR51A2, PILRB, EFCAB5, ALDH2, NUDT11, CCDC88A, MYO5A, IFI16, FLT3, RBM46, CFAP65, GFAP, FNDC1, AIFM3, BCLAF1, ZBBX, KRT74, HELZ2, CNBD1, CHRNA3, DCAF8L2, TYW1B, TRPM3, HAL, ZNF227, OR11L1, LOXL4, HELZ, TPPP2, COASY, KIF1A, ITGB4, SLC35G5, ZCCHC14, ALPK1, H1-6, TDRP, ITPRID1, FAM171B, SCEL, SNED1, SNAPC2, FAM90A1, DNAH3, MESP1, ZNF878, UNC50, TENT5A, RMND1, CYP2F1, VWA5B1, GNRH2, LKAAEAR1, NBPF8, PITRM1, ZNF80, SPTB, METAP1D, WWC3, ACSM5, PCDHB11, MOB3C, GPNMB, TPTE, LPP, PMS1, MACC1, ATP7A, ADGRV1, MUC3A, ESRRB, GALNTL5, TSLIG3C, XYLT2, OR4L1, SERPINB11, RYR3, USF3, ZDHHC11B, MAP1A, WDR87, NR1H2, MS4A14, SPATA31C2, KRTAP10-11, OR2D3, ZNF502, CABS1, CCDC66, SMPDL3B, ZNF101, CCSER2, KDM6B, OR5A2, ZNF284, DOP1A, CENPM, GLIPR1L2, GABRP, ADRA2B, MNX1, PRKD1, PRSS3, PLK5, SLC7A13, TRAPPC12, FAM187A, ZNF732, AKR1C3, TIAM2, NUTM2A, OR3A1, GOLGA1, CPSF1, CLCA4, GDF11, KNG1, KRTAP13-2, ZNF880, TMEM52, ALOX15B, ZNF717, KIAA0513, SLC52A1, KRT15, SSC5D, GPRIN3, C2orf81, FHDC1, SHROOM3, LOXL3, PEX5, DMRT3, KRT84, PM20D1, SERPINB8, ZNF813, VSIG10, OR1J2, RTTN, OR51I2, RALY, DRC2, MROH2A, CPVL, DEFB132, ALDH9A1, CABCOCO1, DEFB127, RAD52, CFAP161, ZNF705A, TOP1MT, TECPR1, PI4K2B, TMEM175, CCDC180, CBLC, TMC2, EXOC3L4, SLC28A1, CNTNAP3B, ZNF83, GAB4, ARL9, SKA3, AFAP1L2, OR2AJ1, MMP17, ADAMTS12, C3orf49, GSDMC, FOXD4, OR14C36, ZNF283, ELSPBP1, BRINP3, PCDHA9, RPGRIP1L, RUNX3, FBXO2, FSIP1, MCTP2, GALNT6, COL5A3, CPN2, VPS50, OTOL1, CKAP2L, IGFBP2, STOML3, CYP4A22, TSLIG3B, TEDC1, RAD9A, NLRP5, APOL3, MYLK, CENPV, C11orf24, IL24, PCDH12, OR1I1, PPFIBP2, OBP2A, CTU2, VPS13C, EGF, TXNRD2, CREB3L2, PLEKHH1, ACTN2, NAV3, OR52M1, ALDH3A2, EOMES, IRF2BPL, ANLN, GARIN5B, F12, COL9A2, MYOF, HAVCR1, DMD, KDM4B, LRRC17, CRB2, SRA1, KLHDC7B, HUNK, LATS2, TEX55, ASCC3, OR2B11, CYB5D1, HOMEZ, MTCH1, CFTR, LAMA5, MDGA1, PPP2R2B, OR13C2, KAT6B, VSIG10L, IRAK2, COL4A3, CYP4B1, GOLGA6L2, ZNF596, FOXC1, FBXO16, DRC1, CLSPN, MCM2, PTGES3, HMCN1, USP36, ACTRT2, CALHM6, CAND2, VMO1, COX15, PLCB4, KMT2C, CEP20, CNTN5, CCDC177, ACTN3, SCLT1, ECD, OR10G9, RIC8A, VCAN, PODXL, ZNF571, MRPL18, OR4C16, CNTN6, KLF18, MAFA, WDR35, HSPBAP1, NSD1, NBPF3, SHC2, MYOM3, LNP1, C7orf57, SYNJ1, ANKDD1B, KCNN3, FRG2B, GSDME, HCLS1, CKAP4, CFAP99, PRR29, DNAH2, TMIGD1, ITGB5, PDE11A, PCCA, OR6S1, BCL6B, CRISP1, PKD1L2, C7orf25, MYH4, ARHGEF10L, ATN1, TMEM87B, PBOV1, OR2L3, ZNF544, ZNF302, LIPF, GOLGA6L7, FLNB, NOL9, ASPN, KRTAP4-1, TPSD1, DCAF12, OR4S2, SLC9B1, ITIH1, IRF5, TCOF1, VNN1, GRTP1, SPATS1, CEBPZ, MYO16, BAG1, FOLR3, ARAP1, NPIPB6, ANKRD36, LYSMD4, TMEM80, PCDH15, EP400, MS4A13, NRDC, EFCAB6, CPT2, SH3YL1, UBR3, ZNF568, TMPRSS4, KCNJ12, PCNX3, OR52D1, CASP8AP2, ATXN3, DYSF, MRPL11, OAS1, MEOX2, ATP10B, SYNPO2, RBM23, MYO15A, OR5B3, POLL, KIAA1671, KCTD20, POU4F2, PNPLA2, PLBD1, TTN, MAGEE2, OR5M11, NUDT6, RNF212, CCER1, FADS6, MRM3, NRAP, MESP2, CEP350, ZFPM1, EIF2AK3, PABPC3, MAP7, FOXD2, OTOP2, TSPAN8, ANKRD18B, KRT3, HRC, TRIP11, CNTNAP3, THSD7A, C3orf18, OR10AD1, SLC22A1, LCN10, FLG2, KRTAP5-7, TMEM121, OR4X1, DCANP1, IL23R, ALMS1, ARMS2, OR2T12, CAPN13, GPATCH4, AHNAK, JAKMIP3, SLC38A10, CRYBG2, TMPRSS13, MICAL2, HTR3D, GBP3, TAF4, ZFHX3, TRIOBP, TBP, NUTM2F, OR1L6, SLC22A24, BRAT1, ARHGEF25, PLA2G3, HSD17B1, KRTAP11-1, IRS1, LSR, KATNB1, PRUNE2, SLC15A2, CDC42BPA, OR14A16, RIMOC1, NIT1, DMBT1, NAA11, ADAMTS19, CLEC12B, OR2A14, ZNF221, FAM151A, GIMAP7, ABCC12, LTN1, CGAS, HRNR, STON2, CLCA2, ECH1, OVGP1, VWC2, DEMA1, FBXW10B, CECR2, KLK7, EBLN2, OR52W1, UBXN11, WHRN, BPIFB3, IFNE, SPATA31C1, KRTAP4-5, RIN3, PTPN18, ZNF480, KIF23, COL4A6, SLC22A10, HAS3, EPB41L4A, MEIOSIN, SIGLEC8, UBAP1L, OR6C74, RPL14, SCAF1, FRG2C, CHST15, VWA8, GSG1, GPR33, TLR8, ATG3, SETBP1, FCRL6, NUDT8, PER3, NADK, ZCCHC3, CFAP57, TTC21B, MADCAM1, RAB11FIP5, NOX5, NCKIPSD, CHP2, DLX6, OR11H6, MCC, CAPN8, NAALADL2, ABI3BP, ASH1L, AKR1A1, CD5, AXDND1, POM121L12, NCOR2, SPANXB1, CAMKK2, GEMIN4, PRAMEF12, KRT75, ANKLE1, KRT24, ADAM33, TUT7, SLC66A2, KRT4, PRDM2, ARK2N, PHLDA1, CAVIN3, STING1, APOBEC3H, PCARE, TCP11, OR1B1, GRIN2C, AK9, CHRNA5, BRI3BP, OR7C2, SNX21, MYBPC1, IRGC, REST, DLAT, USP20, TNFAIP6, TMEM229A, MAP3K4, RIPK3, CNOT1, GPAT2, CACNA1A, HTR2B, KAT6A, DCAF15, GDPD4, MEGF9, DRICH1, SLC5A10, GRB14, PRIM1, ANKMY1, LAMB1, MS4A6E, SLC14A1, LARP1B, GAA, ERICH6B, EML2, ADD1, OR5A1, FCRL5, GGN, SSX5, CIROP, ALDOB, DNAH7, TIMELESS, ATPAF1, PRDM12, TMC6, EFCAB13, CYP4F2, TDRD5, ADAMTS7, SCUBE2, SLC22A23, OR2T35, FZD1, RGS11, ARMH4, R3HDM1, HSP90B1, SETSIP, SYNPO2L, INAVA, CIMIP2B, CFAP77, SPRR3, NUDT1, KRT32, ATXN2, AR, PALD1, SH3PXD2A, SORBS1, SLC24A1, ZNF860, FMN2, AQP12B, NLRP8, MYH2, ERCC6L2, OR52E8, IVL, ZNF318, SRRD, XKR9, USP29, LEO1, C12orf60, NOTCH2NLC, OR6C1, ERAP2, FARP2, PNPLA7, PWP1, ANXA11, ZNF772, PGS1, CTBP2, DDHD1, ACIN1, SLC35G6, BRDT, DENND3, S100Z, ZNF239, CD3G, TPD52L3, AGAP3, KIF20B, GPX1, FCGBP, OR52N2, SIRPA, KRT76, ZSWIM6, ERICH3, GREB1L, OR4X2, HSD17B4, OR10H5, FMNL2, TMX3, CCT6B, PRKCSH, LFNG, FAT2, OR6C75, MYL5, EMCN, DRC3, DCP1B, OR10X1, ALOX5AP, IFNA10, ZNF438, HTT, VPS13B, BPI, FOXO6, GP1BA, ZFP62, NPIPB12, SAMD7, ADCY7, COL6A2, OR10D3, WNK1, P4HA3, DMKN, KRT1, ZAN, CD248, CHIA, ABCC11, SPINT4, SELPLG, OR52E2, QSOX2, OR13C5, ARHGAP24, WWC1, ANO7, CNGB1, PROM2, AGL, NTAQ1, TMEM119, CDK8, TNFAIP2, PIGC, AAMDC, ZNF816, NIPA2, DEFB126, SNAPC4, PMFBP1, ANKRD11, STPG2, HSPBP1, SACS, DRC5, TKT, PLCXD1, MAML2, ATF7IP2, SLX4, BDNF, SULT1C3, CDHR2, PRAMEF2, NPHP4, RPL29, ABCC4, PUM1, PPM1E, OR1S1, N4BP2L1, NPAP1, TIGD2, WNK4, OXCT2, VWDE, CNOT2, NT5C2, ZNF90, OR2W3, ANXA9, OR2G3, OR2L8, GNA12, FLG, COL18A1, AAK1, IPPK, GML, COBL, TNS1, RRP36, CSNK2A2IP, AGT, RELN, RHOT2, KRTAP10-10, EGFLAM, RAB15, ITGAX, KRT77, COL6A6, PTPRZ1, NAV2, AASDH, ARMC2, GPRIN2, PRAMEF15, RCSD1, SETD1A, SOX18, APOL4, ART5, MYPN, PPP1R3A, NQO1, IL17RB, SLC9B2, ATP10A, CDH15, VCX, DOK3, KRT35, INCENP, DPH2, NUMBL, ZNF736, OR8S1, FDFT1, ENPP5, PDZK1IP1, HSPA6, FOXF2, OR5H14, CABLES1, SON, ZCCHC2, TRAK1, MUC17, PKHD1L1, PCDHB8, TUBB1, TSPYL1, KRT81, ZNF778, POLR1F, POU4F1, BTBD2, PRSS48, BPIFB4, DSPP, PVRIG, RFX7, FMO1, RHOJ, MBD2, UGT3A1, LYZL1, CCDC6, CLIP3, KRT78, TSEN54, MS4A12, PPM1J, CEP120, PRDM15, KNL1, PKD1L1, SPATA3, ERI1, ATF7IP, PCDHA4, PRICKLE4, WASHC1, PGPEP1L, AKAP12, SYCE2, OR4E1, SPATA45, NXPE1, ST6GALNAC3, TEP1, LRRC23, OR13F1, MSR1, SHROOM4, STK39, FAM186A, MELTF, MYO5B, MMS22L, HK1, NUCLEOLIN, DUSP16, DOCK10, ADGRG4, FZD8, PROB1, MPRIP, POLI, OR1A2, COL6A5, TGM7, EPHX1, DYNC2LI1, ZNF658, CABP5, GTF3A, RIOK2, DCHS2, ATXN1, USP40, MEF2A, SOWAHA, TBCD, FAM174B, ANKRD31, MRGPRX2, DHDH, TEKT2, PARP14, CFAP251, SYNJ2, CNDP1, FER1L6, RNASE4, MUC12, KRTAP10-1, CACNA1B, MAN2A1, NCKAP5, NIPSNAP3B, CDH11, ZDHHC18, OR10G4, FBN3, C16orf96, THAP8, CTSA, SH2B3, NPFFR1, ZNF233, LRP2, DNHD1, PLXDC1, FMO2
